Gene lists read by software from the paper's tables and supplementary files (Rummagene). Names were converted to human gene symbols, whatever the organism studied; row order is not kept.

Genes (70): AARSD1, AOC2, AOC3, ARL4D, ASB16, ATP6V0A1, ATXN7L3, BECN1, BRCA1, CAVIN1, CCDC200, CCR10, CD300LG, CFAP97D1, CNTD1, CNTNAP1, COA3, COASY, DHX58, DHX8, DUSP3, ETV4, EZH1, G6PC1, G6PC3, GHDC, HCRT, HDAC5, HROB, HSD17B1, HSPB9, IFI35, KAT2A, KCNH4, LSM12, MEOX1, MLX, MPP2, MPP3, NAGLU, NAGS, NBR1, PLEKHH3, PPY, PSMC3IP, PSME3, PTGES3L, PTGES3L-AARSD1, PYY, RAB5C, RAMP2, RETREG3, RND2, RPL27, RUNDC1, SLC4A1, SOST, STAT3, STAT5A, STAT5B, TMEM101, TMEM106A, TMUB2, TUBG1, TUBG2, UBTF, VAT1, VPS25, WNK4, ZNF385C
Column: 41398_2026_4180_MOESM1_ESM.xlsx-S7-Supplementary_Table_7_-_Gene_annotation_from_loci_2205

Genes (10): BAK1, CCDC184, GIGYF2, KPNA4, MPHOSPH9, NBR1, PHF2, SEMA6D, SORCS3, ST3GAL3
Column: 41398_2026_4180_MOESM1_ESM.xlsx-S9-Unnamed_15

Genes (78): AARSD1, AOC2, AOC3, ARL4D, ASB16, ATP6V0A1, ATXN7L3, BAK1, BECN1, BRCA1, CAVIN1, CCDC184, CCDC200, CCR10, CD300LG, CFAP97D1, CNTD1, CNTNAP1, COA3, COASY, DHX58, DHX8, DUSP3, ETV4, EZH1, G6PC1, G6PC3, GHDC, GIGYF2, HCRT, HDAC5, HROB, HSD17B1, IFI35, KAT2A, KCNH4, KPNA4, LSM12, MEOX1, MLX, MPHOSPH9, MPP2, MPP3, NAGLU, NAGS, NBR1, PHF2, PLEKHH3, PPY, PSMC3IP, PSME3, PTGES3L, PTGES3L-AARSD1, PYY, RAB5C, RAMP2, RETREG3, RND2, RPL27, RUNDC1, SEMA6D, SLC4A1, SORCS3, SOST, ST3GAL3, STAT3, STAT5A, STAT5B, TMEM101, TMEM106A, TMUB2, TUBG1, TUBG2, UBTF, VAT1, VPS25, WNK4, ZNF385C
Column: 41398_2026_4180_MOESM1_ESM.xlsx-S11-Supplementary_Table_11_-_PheWas_results

Paper: PMC13631302
